Paper: PMC7933663
Source: Rummagene, which extracts columns of genes from supplementary tables. Genes are given as human symbols even where the study used another organism, and not in the table's order.

Column: fgene-12-622271.nxml--Gene
Caption: genes were selected. The names and functions of the shortlisted genes are presented in **Table 1**  List and function of the genes containing CpG Island in their promoter regionCBR3CECR7DERL3DSC3FOXJ1HS3ST2HSPA1LKLRG2LRRC56MMENIPAL1NR4A1PRADC1 (C2ORF7)SLC19A2SYT2ULBP2ULBP3USP53VMAC
Genes (17): ULBP2 CBR3 HS3ST2 KLRG2 VMAC ULBP3 SLC19A2 DSC3 HSPA1L NIPAL1 SYT2 FOXJ1 MME NR4A1 LRRC56 DERL3 USP53
